Paper: PMC3849585
Gene lists read by software from the paper's tables and supplementary files (Rummagene). Names were converted to human gene symbols, whatever the organism studied; row order is not kept.

Column: 1471-2164-14-632-S5.xlsx-Clusters_10_41-Gene_symbol
Caption: The average expression profiles of the genes in the largest **5**  Additional file 5: Table S3An annotated description of the cell cycle-associated clusters 10 and 41  Click here for file
Genes (224): ANLN, ARHGAP11A, ARHGAP19, ASF1B, ASPM, ATAD2, AUNIP, AURKB, BAZ1B, BIRC5, BLM, BORA, BRCA1, BRCA2, BUB1, CBX5, CCNA2, CCNB1, CCNB2, CCNE2, CCNF, CDC20, CDC25C, CDCA2, CDCA3, CDCA4, CDCA5, CDCA7, CDCA7L, CDCA8, CDK1, CDKN3, CDT1, CENPA, CENPE, CENPF, CENPI, CENPK, CENPL, CENPM, CENPN, CENPU, CENPW, CEP152, CEP55, CETN3, CHAF1B, CHEK1, CIP2A, CIT, CKAP2, CKAP2L, CKAP5, CKS1B, CLSPN, CNOT9, DBF4B, DDIAS, DEPDC1, DEPDC1B, DHFR, DIAPH3, DLGAP5, DNAJC9, DSN1, DTL, DUS4L, DUT, E2F7, E2F8, ECT2, EIF4E, ERI2, EXO1, EXOSC3, EXOSC7, FAM234B, FANCB, FANCD2, FANCG, FANCI, FBXO5, FEN1, FIGNL1, FOXM1, GINS2, GINS3, GINS4, GSTCD, GTF2E1, GTSE1, H2AX, H2AZ1, H4C3, HASPIN, HAUS8, HJURP, HLTF, HMMR, HSPA14, IMMP1L, INTS7, IQGAP3, KIF11, KIF14, KIF15, KIF18A, KIF18B, KIF20A, KIF20B, KIF22, KIF23, KIF2C, KIF4A, KIFC1, KLHL7, KNL1, KNSTRN, KNTC1, LIG1, LIN9, LRR1, MAD2L1, MCM10, MCM2, MCM4, MCM6, MCM7, MCM8, MED20, MELK, METTL21A, MIS18A, MKI67, MSI2, MTFR2, MZT1, NCAPD2, NCAPD3, NCAPG, NCAPG2, NDC1, NDC80, NEIL3, NEK2, NOP56, NSD2, NUF2, NUP37, NUSAP1, OIP5, ORC1, ORC6, PAK1IP1, PARP2, PARPBP, PBK, PCGF6, PCLAF, PCNA, PHF5A, PLK1, PLK4, POC1A, POLA1, POLA2, POLD3, POLE2, POLQ, PRC1, PTTG1, RACGAP1, RAD51, RAD51AP1, RAD54L, RCCD1, RFC3, RFC4, RFC5, RFWD3, RO60, RRM1, RRM2, RTN4IP1, SACK1D, SGO1, SGO2, SKA1, SKA2, SLF1, SMC2, SMC4, SPAG5, SPC24, SPC25, SPDL1, SPICE1, SPIN4, STIL, STMN1, SUV39H1, TCOF1, TFDP1, TICRR, TIMELESS, TMPO, TOP2A, TPX2, TRIM59, TRIP13, TROAP, TTK, TYMS, UBE2C, UBE2T, UHRF1, UNG, VRK1, WDR76, YARS2, YEATS4, ZGRF1, ZNF202, ZWINT
